Paper: PMC12637066
Source: Rummagene, which extracts columns of genes from supplementary tables. Genes are given as human symbols even where the study used another organism, and not in the table's order.

Column: main.nxml-Table_1-Gene
Genes (5): BGLAP, BMP2, GAPDH, RUNX2, VEGFA
